Source: Rummagene, which extracts columns of genes from supplementary tables. Genes are given as human symbols even where the study used another organism, and not in the table's order.

Genes (5): GSDMA GSDMB IKZF3 ORMDL3 ZPBP2
Column: supp_ddu479_ddu479supp_table5.docx-0-Gene
Caption: Supplementary Data

Paper: PMC4291244
